Paper: PMC9650596
Gene lists read by software from the paper's tables and supplementary files (Rummagene). Names were converted to human gene symbols, whatever the organism studied; row order is not kept.

Column: ol-24-06-13575.nxml--Downstream_protein
Caption: tumors and is closely related to the function of substrate proteins (68) (Fig. 3; **Table I**)  Summary of the downstream proteins and functions targeted by USP44FBP1N-CORTBL1XTBL1XR1EZH2SecurinCyclin B1Axin 1MITACETN2FOXP3PTENUnknownH2Bub1CDC20DDB2
Genes (10): CDC20 CETN2 DDB2 EZH2 FBP1 FOXP3 PTEN STING1 TBL1X TBL1XR1
